Source: Rummagene, which extracts columns of genes from supplementary tables. Genes are given as human symbols even where the study used another organism, and not in the table's order.

Genes (9): ANXA3, CEACAM8, CRISP3, DEFA4, LCN2, LTF, MMP8, OLFM4, RGS1
Column: pone.0149052.s004.xlsx-MB_OB-Symbol
Caption: VB. The gene lists of the DEGs used for clustering are presented in the **S4 File**  Gene lists used for clustering.(XLSX)  Click here for additional data file

Genes (18): ACSL4, BCL10, CD69, CSGALNACT2, CTSS, EID1, ERAP1, GEMIN2, KLF9, KRR1, NFATC2IP, PMAIP1, RGS1, RP2, TRAPPC13, TUBE1, WWP1, ZEB2
Column: pone.0149052.s004.xlsx-MB_VB-Symbol
Caption: VB. The gene lists of the DEGs used for clustering are presented in the **S4 File**  Gene lists used for clustering.(XLSX)  Click here for additional data file

Genes (10): ACSL4, CSGALNACT2, CTSS, DDX17, EGR1, EID1, RP2, SERPINB2, UBLCP1, UHMK1
Column: pone.0149052.s004.xlsx-OB_VB-Symbol
Caption: VB. The gene lists of the DEGs used for clustering are presented in the **S4 File**  Gene lists used for clustering.(XLSX)  Click here for additional data file

Genes (295): ABHD13, ABHD17B, ABI1, ABO, ACAP2, ACSL4, ACTL6A, ADCY7, AEBP2, AFF4, AGPS, ALG13, AMBRA1, ANKRD12, ANKRD13C, ANXA3, APP, APPL1, ARL6IP6, ARMC8, ATF1, ATF2, ATG16L2, ATP11A, ATP2B1, ATP2C1, ATXN7, AZI2, B4GALT1, BCL10, BPNT2, BTG1, C16orf54, C1GALT1, C2orf69, C3orf38, CAMP, CARM1, CARNMT1, CBLB, CBLL1, CBX3, CCDC186, CCDC59, CCDC82, CCNY, CD3G, CD69, CDK6, CEACAM6, CEACAM8, CEP104, CEP57, CEP78, CHI3L1, CISD2, CMC1, CPEB3, CPEB4, CPT2, CRISP3, CSGALNACT2, CSPP1, CTSS, CUL2, DCAF16, DDX17, DDX60L, DEFA4, DENND6A, DMXL1, DNAJB9, DSPP, EEF1A1, EEF1AKMT2, EID1, EIF1AX, EIF3F, EIF3M, EIF4E, EIF4G3, ELANE, ELOC, EML4, EOGT, EP300, ERAP1, ESF1, ETNK1, EVI5, EZH2, F7, FAR1, FGD4, FGFR1, FMR1, GABPA, GCLM, GEMIN2, GFM1, GKAP1, GLMP, GLS, GTF2H3, HDIP1, HSPA13, IBTK, IFT80, IGFBP7, IKZF5, ING3, IREB2, ITPR2, JMJD1C, KCTD18, KCTD9, KDM5A, KDM6A, KDSR, KICS2, KLF7, KLF9, KLHL20, KLHL24, KLHL7, KMT2E, KPNA2, KPNA4, KRIT1, KRR1, KTN1, LACTB2, LATS1, LCN2, LDLRAD4, LNPK, LRRFIP1, LSG1, LSM5, LTF, LYPLA1, MAF, MAN1A1, MAP4K3, MAP4K5, MBIP, MBTD1, MCM9, MDFIC, MED30, MEX3C, MGAT4A, MIGA1, MINDY2, MINK1, MIS18A, MMP8, MRPL50, MT-CO3, MTF2, MTM1, MYLIP, N4BP2, N4BP2L1, NAP1L5, NCEH1, NDUFA5, NDUFAF7, NFATC2IP, NIPSNAP3A, NR1D2, NUMB, NUP58, OLFM4, PAIP1, PAQR3, PCNX4, PFDN4, PGLYRP1, PGRMC2, PIK3R1, PIP4P2, PM20D2, PMAIP1, POC1B, POLK, POMP, PPIL4, PPM1B, PPP1CB, PPP4R3B, PRELID3B, PRKAR1A, PRNP, PSMC2, PTP4A1, PTPN22, PYHIN1, RAB11FIP2, RAB7A, RAD21, RASA2, RB1, RB1CC1, RBIS, RCBTB1, RCHY1, REST, RFXAP, RGS1, RHEB, RNF138, RNF166, RNF213, RNFT1, ROGDI, RORA, RP2, RPAP3, RSL24D1, RSU1, SAT1, SAXO6, SDHAF3, SEC23B, SEC24D, SF3B1, SGMS1, SHPRH, SIKE1, SKIC3, SLAIN1, SLC16A7, SLC25A40, SLC2A3, SLC30A5, SMARCA2, SMC5, SMCHD1, SNX9, SOAT1, SON, SPN, SPTSSA, SREK1IP1, SRSF10, SRSF3, ST8SIA4, STAG2, STRN, STX17, STXBP3, SUCLG2, SUMO1, TANK, TAX1BP1, TC2N, THUMPD1, TIA1, TLR4, TMA16, TMEM209, TMF1, TNFSF10, TNPO1, TOB2, TOX, TPM4, TRAPPC13, TRIM5, TUBE1, TVP23B, UBA2, UBE2D1, UBLCP1, UFL1, UFM1, VAMP4, VIRMA, WDR37, WIPF1, WWP1, XPO7, XPOT, YEATS4, YES1, ZBTB10, ZBTB38, ZBTB43, ZCCHC7, ZEB2, ZNF138, ZNF280D, ZNF430, ZNF641
Column: pone.0149052.s004.xlsx-MB_OB_VB-Symbol
Caption: VB. The gene lists of the DEGs used for clustering are presented in the **S4 File**  Gene lists used for clustering.(XLSX)  Click here for additional data file

Genes (94): ABLIM1, ADAMTSL4, AHSP, ANPEP, ANXA3, B2M, BBX, BCAT1, BCL11B, CA1, CAMP, CCL4, CCND2, CD3G, CDC42SE2, CDK6, CEACAM6, CEACAM8, CELF2, CEP78, CHI3L1, CLEC12B, CLEC5A, COCH, CPM, CRISP3, CTCF, CXCL8, CXCR4, CYP4F3, DACT1, DDX17, DEFA4, DSC1, DUSP6, ELANE, ENC1, FAM169A, FBXO32, G0S2, HBQ1, HIPK2, IGF1R, IL6ST, INO80D, KCNJ15, KLF9, LCN2, LNX1, LRRN3, LTF, ME1, MMP8, MS4A1, NAMPT, NFAT5, NFKBIZ, NR4A2, OLFM4, OSM, PCBP2, PGLYRP1, PIK3R1, PMAIP1, PTPN18, RGS1, RHOH, ROGDI, RORA, SAMSN1, SATB1, SF1, SLC25A36, SLC25A37, SLC4A1, SLC6A8, SMC3, SRSF3, SYNE2, SYTL3, TCL1A, TCN1, THBS1, TMEM107, TMEM144, TNFAIP3, TNFSF10, TNIP1, TRIM59, TUBB2A, TULP4, TYMP, UHMK1, ZBTB38
Column: pone.0149052.s003.xlsx-OB_vs_C_p_0_05_FC_2-Symbol
Caption: 760, and 984 respectively. The gene lists of the DEGs are presented in the **S3 File**  Gene lists of the differentially expressed genes identified during class comparison analysis.(XLSX)  Click here for additional data file

Genes (200): ABO, ACSL4, ADAP2, ALAS2, AMFR, AMMECR1, ANKRD13C, APP, ARHGEF7, ATF1, ATP11A, ATP2B1, B3GNT7, B4GALT1, BCL10, BTG1, CARNMT1, CBLB, CBLL1, CBX3, CCDC186, CCDC82, CCR2, CD180, CD69, CDK5R1, CDS2, CENPK, CNOT7, CPT1A, CREBZF, CSGALNACT2, DAPP1, DCAF16, DDIT4, DDX17, DDX60L, DENND6A, DHFR, DHRS9, DNAJB9, DUSP2, EEF1AKMT2, EID1, EIF1AX, EIF3M, EIF4E, EIF4G3, ELK4, EP300, EPB42, EPHA4, ERAP1, EREG, ESF1, ETNK1, EZH2, F7, FGD4, FKTN, FUBP1, G0S2, GCLM, GEMIN2, GLMP, GMPR, GTF2H3, HBD, HBEGF, HBM, HINT1, HSPA6, IFT80, IGFBP7, IKZF5, ING3, IREB2, ITPR2, KICS2, KLF9, KLHL20, KLRC4, KPNA2, KRR1, KRT1, LACTB2, LDLRAD4, LGALS2, LNPK, LRRFIP1, LSG1, LSM5, MAFF, MAP4K5, MBIP, MED6, MGAT4A, MIGA1, MRPL50, MT-CO3, MYSM1, N4BP2L1, NAMPT, NAP1L5, NDUFA5, NDUFAF7, NFATC2IP, NFIL3, NR4A2, NUMB, OSM, PAQR3, PCNX4, PDE3B, PDGFD, PDZK1IP1, PER1, PFKFB3, PGRMC2, PM20D2, PPIL4, PPM1B, PPP1CB, PRELID3B, PRKAA1, PRSS23, PSMC2, PTPN22, PTPRO, PYHIN1, RAB11FIP2, RAD21, RAPH1, RBBP6, RBIS, RBM4, RCHY1, RDH13, RFXAP, RGS1, RHEB, RNF138, RP2, RPL37A, RPS24, S100B, SCAF4, SCLT1, SEC24D, SELENOI, SERPINB2, SESN3, SETD9, SGMS1, SHPRH, SKIC3, SLAIN1, SLC16A7, SLC25A37, SLC25A39, SLC25A40, SLC2A3, SLC6A8, SMCHD1, SNCA, SOCS3, SREK1IP1, SRSF10, SRSF6, STRADB, STXBP3, SUCNR1, SUMO1, TANK, TAX1BP1, TC2N, THAP2, THUMPD1, TLR4, TMEM156, TMEM170B, TMTC1, TNFAIP3, TOB2, TRAPPC13, TRIM13, TRIM58, TUBE1, UBA2, UBE2D1, UBLCP1, UFL1, VAMP4, WWP1, XYLT1, YES1, ZBTB10, ZEB2, ZNF281, ZNF430
Column: pone.0149052.s003.xlsx-VB_vs_C_p_0_05_FC_2-Symbol

Genes (146): ADAMTSL4, ADISSP, ADTRP, AFF3, AHSP, ANPEP, ANXA3, ATF3, ATRX, AZU1, B4GALT1, BCL11B, BCL2L1, BLVRB, BPI, CA1, CAMK4, CAMP, CARM1, CCDC186, CCL4, CCND2, CD3G, CD69, CD83, CDC42SE2, CDK6, CEACAM6, CEACAM8, CENPK, CEP78, CHI3L1, CLEC12B, CLPTM1, CPM, CRISP3, CSF3R, CXCL8, CXCR4, CYP4F3, DACT1, DEFA4, DSC1, EGR1, EGR2, EHBP1L1, ELANE, ENC1, EPB42, EPM2AIP1, EPPK1, ERAP1, FAM169A, FAM76B, FBXO32, FGD2, FOLR1, FOLR3, FYB1, G0S2, GNAS, GPR183, GRN, HBD, HBEGF, HBQ1, HFE, HIPK2, HLA-DQA1, HP, ID1, IFNG, IL6ST, INO80D, JUN, KDM5D, KLF9, LCN2, LPAR1, LPXN, LTF, LTN1, MAFF, MCL1, ME1, MMP8, MORF4L2, MRC1, MT-ND6, NAMPT, NAP1L5, NFE2, NFKBIZ, NOG, NR4A2, OLFM4, OSM, PDCD4, PGLYRP1, PHACTR1, PHC3, PIK3R1, PLCL1, PLK2, PMAIP1, PTPN18, REL, RGCC, RGS1, RHOH, ROGDI, RORA, SELENBP1, SELENOH, SETDB2, SLC11A1, SLC25A37, SLC25A39, SLC4A1, SLC6A8, SMC3, SNCA, SPI1, SPTBN1, SRSF3, STAB1, STK4, SYNE2, TAGAP, TCN1, TDRD9, TGFBR3, THBS1, TMEM107, TMTC1, TNFAIP3, TOX, TULP4, TYMP, UBXN11, UHMK1, VASH1, YME1L1, ZBTB10, ZNF207, ZNF567
Column: pone.0149052.s003.xlsx-MB_vs_OB_p_0_05_FC_2-Symbol

Genes (544): ABHD13, ABHD17B, ABO, ACAP2, ACSL4, ACSL6, ACTL6A, ADAP2, ADK, AEBP2, AFF4, AGA, AGFG1, AGPS, AHSP, AK3, AKAP13, ALAS2, ALG13, AMBRA1, AMFR, AMMECR1, ANKRD13C, APOL6, APP, APPL1, ARHGAP5, ARHGEF7, ARL6IP6, ARMC8, ARMCX1, ARSB, ASXL2, ATF1, ATF2, ATF3, ATG16L2, ATM, ATP11A, ATP11B, ATP2B1, ATP2C1, AZI2, B3GNT7, BBS7, BCL10, BCL2L1, BCLAF3, BDP1, BPNT2, BROX, BTG1, C16orf54, C19orf33, C1GALT1, C1RL, C2orf69, C3orf38, C5orf24, C9orf72, CAMKK2, CARNMT1, CASP7, CBL, CBLB, CBLL1, CBX3, CCDC186, CCDC59, CCDC82, CCNY, CCR2, CD180, CD55, CD68, CD69, CDC14A, CDC42, CDCA7, CDK5R1, CDS2, CEACAM8, CEBPA, CENPK, CENPU, CEP104, CEP57, CHD2, CHD9, CHMP5, CISH, CLEC12A, CLEC1B, CLEC4C, CLK4, CLN8, CMC1, CMTM4, CMTR2, CNOT7, COMMD10, CPEB3, CPEB4, CPT2, CREM, CSGALNACT2, CSNK1A1, CSPP1, CTBS, CTSS, CUL2, CXCL5, CXCR4, CXorf38, DAPP1, DBF4, DCAF16, DCLRE1C, DDHD1, DDIT4, DDX17, DDX60L, DEFA4, DENND6A, DHFR, DMTN, DMXL1, DNAJB9, DSPP, DTD2, DUSP2, EAF1, EDEM3, EEF1A1, EEF1AKMT2, EFCAB7, EID1, EIF1AX, EIF3F, EIF3M, EIF4E, EIF4G3, EIF5B, ELK4, ELL2, ELOC, ENPP5, EOGT, EP300, EPB41L3, EPB42, EPC1, EPHA4, EPHB1, ERAP1, EREG, ERMP1, ESF1, ETNK1, EVI5, EZH2, F7, FAM117B, FAM120A, FAM76B, FANCL, FAR1, FCF1, FGD2, FGD4, FGFR1, FKTN, FMR1, G0S2, GABPA, GBP1, GCLM, GEMIN2, GFM1, GK5, GKAP1, GLMP, GLS, GMPR, GNG2, GPR155, GPR183, GRAMD2B, GTF2H3, HACE1, HAUS6, HBD, HBEGF, HBM, HBS1L, HDIP1, HECTD1, HERPUD2, HINT1, HINT3, HIPK1, HOXA5, HPGD, HPS3, HSPA13, HSPA6, IBTK, ID1, ID2, IFI44L, IFIH1, IFNG, IFT80, IGFBP7, IKZF5, IMMP1L, ING3, IRAK3, IREB2, ITCH, ITPR2, JADE1, JMJD1C, KAT2B, KCTD9, KDM4C, KDM6A, KDSR, KHDC4, KICS2, KIZ, KLF7, KLF9, KLHL20, KLHL24, KLHL28, KLHL5, KLHL7, KLRC4, KMT2E, KPNA2, KPNA4, KRIT1, KRR1, KRT1, KTN1, LACTB2, LARP4, LATS1, LCOR, LCORL, LDLRAD4, LINS1, LNPK, LRCH3, LRRFIP1, LSG1, LSM5, LTF, LUC7L3, LYPLA1, LYZ, MACROH2A1, MAD2L1, MAFF, MAN1A1, MANEA, MAP3K20, MAP3K8, MAP4K3, MAP4K5, MBIP, MCM9, MDFIC, MED30, MED6, MEF2A, MEX3C, MGAT4A, MIB1, MIGA1, MINDY2, MIS18A, MLLT3, MMP28, MPZL3, MRPL50, MT-CO3, MTF2, MTM1, MYLIP, MYSM1, N4BP2, N4BP2L1, NAMPT, NAP1L1, NAP1L5, NCEH1, NDC80, NDUFA5, NDUFAF7, NFATC2IP, NFE2, NFIL3, NIPSNAP3A, NPHP3, NR1D2, NR4A2, NUMB, NUP58, NXPE3, OFD1, OSM, PABIR3, PAIP1, PAQR3, PATJ, PBRM1, PCGF5, PCNX4, PDCD4, PDE3B, PDGFD, PDS5A, PDZK1IP1, PELI1, PER1, PEX1, PEX13, PEX7, PFDN4, PFKFB3, PGRMC2, PHACTR4, PHC3, PHLDA2, PIGW, PIK3C3, PIP4P2, PLCXD2, PLEKHM3, PLSCR1, PLXDC1, PM20D2, PMAIP1, POC1B, POLK, POMP, PPIL4, PPM1B, PPP1CB, PPP3CC, PPP4R3B, PRELID3B, PRKAA1, PRKAR1A, PRKDC, PRNP, PRSS23, PSAT1, PSMC2, PTBP2, PTGS2, PTP4A1, PTPN22, PTPRO, PYHIN1, QKI, RAB11FIP2, RAB7A, RAD17, RAD21, RAD23B, RASA2, RB1, RB1CC1, RBBP6, RBIS, RBM3, RBM4, RBM48, RBMS1, RCBTB1, RCHY1, RDH13, REST, RFXAP, RGS1, RHEB, RHOBTB3, RIF1, RLIM, RNF138, RNF213, RNFT1, RNPC3, RP2, RPAP3, RPL37A, RPS24, RSU1, S100B, SAMSN1, SAT1, SATB1, SAV1, SAXO6, SCAF4, SCAI, SCLT1, SCRN3, SDHAF3, SEC23B, SEC24D, SELENBP1, SELENOI, SENP7, SERPINB2, SESN3, SETD9, SFXN3, SGMS1, SGMS2, SH2D1B, SHPRH, SIKE1, SKIC3, SLAIN1, SLC16A7, SLC25A37, SLC25A39, SLC25A40, SLC2A3, SLC30A5, SLC4A1, SLC4A7, SLC6A8, SLCO4C1, SMARCA2, SMARCE1, SMC5, SMCHD1, SNCA, SNRPA1, SNX16, SNX9, SOAT1, SOCS3, SON, SOS1, SPICE1, SPN, SPTSSA, SREK1IP1, SRI, SRRM2, SRSF10, ST8SIA4, STAG2, STK17B, STRADB, STX17, STXBP3, SUCLG2, SUCNR1, SUMO1, SUPT3H, SYK, SYTL4, TAF13, TANK, TAX1BP1, TC2N, TFRC, THAP2, THEMIS, THUMPD1, TIA1, TIPRL, TLE1, TLR4, TM2D1, TMA16, TMED4, TMEM156, TMEM170B, TMEM209, TMF1, TMTC1, TNFAIP3, TNFAIP6, TNFSF10, TNRC6A, TNS1, TOB2, TOX, TPM4, TRA2A, TRAPPC13, TRIM13, TRIM5, TRIM58, TRMT13, TTC39B, TTF2, TUBE1, TVP23B, UBA2, UBE2D1, UBE2D3, UBLCP1, UFL1, UFM1, USP46, VAMP4, VCAN, VIRMA, VMP1, VTI1A, WDR37, WDR47, WIPF1, WWP1, XIAP, XPO7, XPOT, XRCC4, YBX3, YEATS4, YES1, ZBTB10, ZBTB20, ZBTB24, ZCCHC7, ZEB2, ZMYM5, ZNF107, ZNF138, ZNF280D, ZNF281, ZNF430, ZNF641, ZNF814, ZNF92
Column: pone.0149052.s003.xlsx-MB_vs_VB_p_0_05_FC_2-Symbol

Genes (660): AASDH, ABCA2, ABHD2, ABLIM1, ABO, ACAP2, ACCS, ACSL1, ACSL3, ACSL4, ACTL6A, ADAM9, ADAMTS5, ADAMTSL4, ADCY7, ADD3, AGFG1, AGO3, AKAP10, AKAP13, AKIRIN1, AMFR, ANKRD11, ANKRD12, ANKRD13C, ANKRD28, ANPEP, ANXA3, API5, APP, APPL1, ARHGAP27, ARL6IP6, ARSK, ASPH, ASXL2, ATF1, ATF2, ATG16L2, ATP11A, ATP2B1, ATP2C1, ATP7A, ATRX, ATXN7, AZI2, B2M, B4GALT1, BAZ2A, BBIP1, BBS7, BBX, BCAT1, BCL10, BCL11B, BOD1L1, BPI, BPNT2, C16orf54, C1D, C1GALT1, C1QC, C1RL, C2orf69, C3orf38, C5AR1, CADM1, CALR, CARM1, CARNMT1, CAVIN2, CBL, CBLB, CBLL1, CBX3, CBX5, CCDC186, CCDC82, CCL4, CCND2, CCNT2, CCNY, CD180, CD24, CD3G, CD47, CD68, CD69, CDC42, CDC42SE2, CDCA7, CDK5R1, CDK6, CDS2, CEACAM6, CEACAM8, CELF2, CEP350, CHD2, CHD9, CHI3L1, CHUK, CISD2, CITED2, CLEC10A, CLEC12A, CLEC12B, CLIP1, CLK4, CLN8, CMTR2, CNNM3, CNOT4, CNOT7, CNTRL, COCH, COL4A3, COX15, CPEB3, CPEB4, CPM, CPT1A, CPT2, CREB1, CREBZF, CRISP3, CSAD, CSGALNACT2, CSPP1, CTBP1, CTBS, CTCF, CTSS, CUL2, CXorf38, CYP1B1, CYP4F3, DAPP1, DCAF16, DDHD1, DDX17, DDX24, DDX50, DDX60L, DENND11, DESI2, DHFR, DHX36, DICER1, DLG1, DNAJC3, DOCK8, DOP1B, DSC1, DSPP, DUSP6, DYNC1H1, EBP, EDEM3, EEF1A1, EGR1, EHBP1L1, EID1, EIF1AX, EIF2S3, EIF3A, EIF3M, EIF4E, EIF4G3, EIF5A, ELOC, EML4, ENC1, ENDOD1, ENTPD1, EOGT, EP300, EPB41L3, EPHA4, EPPK1, EREG, ESF1, ETNK1, ETV6, EVI5, EZH2, F7, FAM120A, FAM174A, FANCL, FAR1, FBXO32, FBXO9, FGD4, FKBP15, FKBP1A, FKTN, FMR1, FNIP1, FOXP1, FTCDNL1, FUBP1, FUS, GAB1, GABPA, GALNT1, GALNT10, GAS7, GBP1, GCLM, GDAP2, GEMIN2, GFM1, GGPS1, GK5, GLMP, GLS, GNAS, GON4L, GPATCH2L, GSE1, GTF2H3, HBS1L, HEATR5A, HECTD1, HFE, HINT1, HIPK1, HIPK2, HIPK3, HNRNPDL, HNRNPL, HNRNPR, HPSE, HSPA4, IBTK, IER3, IFI44L, IFRD1, IFT25, IFT80, IGF1R, IGFBP7, IKZF1, IKZF3, IKZF5, IL15, IL6ST, ING3, INO80D, IQGAP1, IRAK3, IREB2, ITCH, ITPKB, ITPR2, JADE2, JAK1, JMJD1C, JUN, KAT6B, KCNJ15, KCTD15, KCTD9, KDM1B, KDM4C, KDM5A, KDSR, KHDC4, KICS2, KIF3A, KIZ, KLF7, KLF9, KLHL20, KLHL24, KLHL5, KLHL7, KMT2A, KMT2C, KPNA2, KPNB1, KRIT1, KRR1, KTN1, LACTB2, LATS1, LCN2, LDLRAD4, LEPR, LILRB2, LINS1, LMO4, LMO7, LNPK, LNX1, LPGAT1, LRCH3, LRRFIP1, LRRN3, LSG1, LSM5, LTF, LTN1, LUC7L3, LYPLA1, LYST, LYZ, MACF1, MACROH2A1, MAF, MANEA, MAP3K20, MAP3K3, MAP3K8, MAP4K3, MAP4K5, MARCKS, MBD6, MBIP, MBNL1, MBP, MBTD1, MDFIC, ME1, MED1, MED13L, MED23, MEF2A, MFHAS1, MIB1, MIGA1, MINDY2, MINK1, MIS18A, MMP8, MOB3B, MRPL50, MRPS31, MS4A1, MS4A14, MS4A6A, MT-CO3, MT-ND6, MTA1, MTDH, MTF2, MTM1, MYLK, MYO1F, MYSM1, N4BP2L1, NACA, NAMPT, NBN, NCEH1, NCOA2, NCOA3, NDST1, NDUFA5, NDUFAF7, NEK1, NFAT5, NFATC2IP, NFKBIZ, NHLRC3, NIBAN1, NID1, NIPAL3, NIPBL, NIPSNAP3A, NKTR, NMT2, NR4A2, NRDC, NSMCE4A, NUMB, NUP58, NXPE3, OLFM4, OSBPL8, P2RY10, PAIP1, PALLD, PAQR3, PCBP2, PCNX4, PDK3, PDK4, PDZK1IP1, PEX1, PF4V1, PFKFB3, PGM2L1, PGRMC2, PHACTR2, PHKB, PIK3C3, PIK3R1, PIP4P2, PKN2, PLAGL1, PLEKHA2, PLSCR1, PM20D2, PMAIP1, PNISR, POLK, POMP, PPIL4, PPM1B, PPP1CB, PPP1R12A, PPTC7, PRDM2, PRELID3B, PRKAA1, PRKAR1A, PRP4K, PRRC1, PRRC2C, PRRG4, PSMC2, PTCD2, PTPN18, PTPN22, PTPRC, QPCT, QRSL1, QSER1, RAB11FIP2, RAB18, RAB7A, RAD17, RAD21, RAD23B, RAP2A, RASA2, RB1, RB1CC1, RBIS, RBL2, RBM26, RBM39, RBM4, RBM6, RBMS1, RC3H2, RCBTB1, RCHY1, RDH13, RFXAP, RHEB, RHOH, RIF1, RNF138, RNF166, RNF213, RNFT1, RNPC3, ROGDI, RORA, RP2, RPAIN, RPL23A, RPL37A, RPS24, RREB1, RSRC1, RUNX3, RXYLT1, RYBP, SAMD9L, SAMSN1, SART3, SASH1, SAT1, SATB1, SAXO6, SCAF11, SCAF4, SCLT1, SCRN1, SCRN3, SEC23B, SEC24D, SEC61B, SECISBP2L, SELENOO, SEMA3C, SERPINB2, SETD9, SF1, SF3B1, SGMS1, SGMS2, SHPRH, SIKE1, SINHCAF, SKIC3, SLA, SLAIN1, SLC15A2, SLC16A6, SLC16A7, SLC25A36, SLC25A40, SLC30A5, SLC38A1, SLFN5, SMAD1, SMARCA2, SMARCC2, SMC3, SMC5, SMCHD1, SMN1, SMURF2, SNRPA1, SNX21, SNX9, SOAT1, SOCS3, SOS1, SP2, SPAST, SPEN, SPI1, SPN, SPTSSA, SREK1, SREK1IP1, SRGAP2, SRGAP2C, SRI, SRRM2, SRSF10, SRSF3, SRSF7, SSH1, ST3GAL6, ST8SIA4, STAG2, STK4, STXBP3, SUCNR1, SUMO1, SUN1, SYNCRIP, SYNE2, SYNJ2, SYTL2, TAF1, TAF13, TANK, TAOK1, TAX1BP1, TBL1X, TCERG1, TCF7L2, TDRD9, TFAM, TFDP1, TFEC, TGS1, THBS1, THRAP3, THUMPD1, TIA1, TIPRL, TLR4, TM2D1, TM2D3, TMA16, TMCC1, TMED4, TMED8, TMEM106B, TMEM107, TMEM170B, TMEM181, TMEM260, TMEM33, TMEM97, TNFSF10, TNIK, TNIP1, TNPO1, TNRC6A, TOB2, TOP1, TPM4, TPR, TRA2A, TRAK2, TRAPPC10, TRAPPC13, TRIM5, TRIM52, TRIM59, TRMT13, TTF2, TUBB2A, TUBE1, TULP4, TVP23B, TWF1, TYMP, UBA2, UBE2D1, UBE2G2, UBE2H, UBLCP1, UBN2, UBXN11, UEVLD, UFL1, UFM1, UGCG, UGGT2, UHMK1, USP15, USP34, VAMP4, VCAN, VPS13B, VPS13C, VTI1A, WASF2, WDR47, WNK1, WWP1, XPO7, XRCC4, XYLT2, YPEL2, YWHAE, ZBTB16, ZBTB20, ZBTB38, ZBTB43, ZCRB1, ZEB1, ZEB2, ZFAND5, ZFY, ZMAT3, ZMYND8, ZNF117, ZNF148, ZNF182, ZNF281, ZNF292, ZNF3, ZNF430, ZNF503, ZNF621, ZNF652, ZNF655, ZNF862
Column: pone.0149052.s003.xlsx-OB_vs_VB_p_0_05_FC_2-Symbol

Genes (10): CCL4, CTCF, DHRS9, DUSP2, DUSP6, LGALS2, S100B, SRSF3, SYTL3, TCL1A
Column: pone.0149052.s003.xlsx-B_vs_C_p_0_05_FC_1_5-Symbol

Genes (45): ABO, ARL4A, ATF1, ATG16L2, AZU1, BCL10, C16orf54, CAMKK2, CD36, CD69, CEACAM8, CLEC12A, CTSS, EIF1AX, ELL2, ENTR1, F2RL1, GBP1, GNG2, ITCH, KHDC4, KLF4, KRR1, LGALS2, LTF, MANEA, MYLIP, NUCKS1, OLFM4, PBRM1, PMAIP1, POMP, RBM48, RP2, RPAP3, SEC24D, SLC15A2, STK24, TAX1BP1, TLR4, TMA16, TRIB1, VASH1, YPEL3, ZNF224
Column: pone.0149052.s003.xlsx-MB_vs_C_p_0_05_FC_1_5-Symbol

Genes (10): ANXA3, CEACAM8, CHI3L1, CRISP3, DEFA4, LCN2, LTF, MMP8, OLFM4, RGS1
Column: pone.0149052.s002.xlsx-MB_OB-Symbol
Caption: S1 File, while the gene lists used for initial clustering are presented in the **S2 File**  Gene lists used for initial verification clustering.(XLSX)  Click here for additional data file

Genes (9): CSGALNACT2, GEMIN2, KRR1, NFATC2IP, RP2, TMEM156, TRAPPC13, TUBE1, WWP1
Column: pone.0149052.s002.xlsx-MB_VB-Symbol
Caption: S1 File, while the gene lists used for initial clustering are presented in the **S2 File**  Gene lists used for initial verification clustering.(XLSX)  Click here for additional data file

Genes (6): EGR1, MMP8, RHOH, SF1, SMC3, SYNE2
Column: pone.0149052.s002.xlsx-OB_VB-Symbol
Caption: S1 File, while the gene lists used for initial clustering are presented in the **S2 File**  Gene lists used for initial verification clustering.(XLSX)  Click here for additional data file

Genes (65): ANKRD12, ANXA3, ATP2B1, ATXN7, CAMP, CARM1, CBLB, CD3G, CDK6, CEACAM6, CEACAM8, CEP78, CHI3L1, CLK4, CPM, CRISP3, CSGALNACT2, DDX17, DEFA4, DSC1, EEF1AKMT2, ELANE, EML4, FGD4, GCLM, GEMIN2, GTF2H3, KRR1, LCN2, LSM5, LTF, MAF, MINK1, MMP8, MT-ND6, NFATC2IP, OLFM4, PCBP2, PCNX4, PIK3R1, PPIL4, PPP4R3B, PTPN18, PYHIN1, RGS1, RHOH, RNF213, ROGDI, RP2, SATB1, SF1, SF3B1, SGMS1, SNX9, TNFSF10, TRAPPC13, TUBE1, TULP4, UBE2D1, UBLCP1, VAMP4, WWP1, YES1, ZBTB38, ZBTB43
Column: pone.0149052.s002.xlsx-MB_OB_VB-Symbol
Caption: S1 File, while the gene lists used for initial clustering are presented in the **S2 File**  Gene lists used for initial verification clustering.(XLSX)  Click here for additional data file

Paper: PMC4758705
